Paper: PMC8956718
Source: Rummagene, which extracts columns of genes from supplementary tables. Genes are given as human symbols even where the study used another organism, and not in the table's order.

Column: 41467_2022_Article_29154.nxml--Protein
Caption: been already tested in in vitro models, usually cancer models (“Methods”; Tables 3 and **4**)  Single proteins that can be targeted by ligand-mimicking peptides but are not included in the two principal reviews that we consulted19,20 and are among 1269 cell surface receptors75ACVR2BCD163CXCR4EPHA4EPHB1EPHB2EPHB3GNRHRGPR55GRPRIL4RLDLRLEPRLRP1MC1RMC4RMRC1PLAURTACR1VIPR2
Genes (13): APP CD274 CD44 CR2 EGFR ERBB2 FGFR1 FGFR2 FGFR3 FGFR4 FLT1 FLT4 FOLH1

Column: 41467_2022_Article_29154.nxml--Gene_symbol
Genes (20): ACVR2B CD163 CXCR4 EPHA4 EPHB1 EPHB2 EPHB3 GNRHR GPR55 GRPR IL4R LDLR LEPR LRP1 MC1R MC4R MRC1 PLAUR TACR1 VIPR2

Column: 41467_2022_Article_29154.nxml--Gene_symbol_1
Genes (19): GPC3 IL10RA IL11RA IL13RA2 IL6R IL6ST KDR MCAM MET MMP9 MUC1 NRP1 PDGFRB PROM1 PTPRJ SDC2 SELE TEK VIPR1
